Paper: PMC8634256
Source: Rummagene, which extracts columns of genes from supplementary tables. Genes are given as human symbols even where the study used another organism, and not in the table's order.

Column: Table_1.DOCX-0-Gene_name
Caption: SYBR Premix Ex Tap (Tli RNaseH Plus) (2×) (Toyobo). Primer sequences are shown in **Supplementary Table 1**  Click here for additional data file
Genes (8): PTGS2 COL1A1 MMP9 MMP3 GAPDH IL6 MMP13 COL2A1
